Source: Rummagene, which extracts columns of genes from supplementary tables. Genes are given as human symbols even where the study used another organism, and not in the table's order.

Genes (8): CAT MUC2 TJP1 SOD2 CLDN1 JAM2 ACTB SOD1
Column: animals-14-03319.nxml-Table_2-Gene_Name

Paper: PMC11591279
